Source: Rummagene, which extracts columns of genes from supplementary tables. Genes are given as human symbols even where the study used another organism, and not in the table's order.

Genes (6): MYBPC3 MYH7 MYL2 TNNI3 TNNT2 TPM1
Column: v1.xml-Table_2-Gene

Paper: PMC4899273
